Paper: PMC6046584
Source: Rummagene, which extracts columns of genes from supplementary tables. Genes are given as human symbols even where the study used another organism, and not in the table's order.

Column: RTH2-2-497-s001.docx-5-Unnamed_0
Caption: α = 0.170, the latter being consistent with the validation study.31 See Supplementary Table **S1**  Click here for additional data file
Genes (6): GPANK1 MSH5 BAG6 PRB3 C6orf47 CLIC1

Column: RTH2-2-497-s001.docx-8-Unnamed_0
Caption: α = 0.170, the latter being consistent with the validation study.31 See Supplementary Table **S1**  Click here for additional data file
Genes (10): BBS9 C6 C5 C7 C9 C12orf57 SUPT20H C4A PLAC8 C2
